Source: Rummagene, which extracts columns of genes from supplementary tables. Genes are given as human symbols even where the study used another organism, and not in the table's order.

Genes (21): ADNP, ATF3, CDKN2B, E2F3, EGR1, EMP1, ERN1, FADD, FOS, FOSB, GADD45A, GADD45B, HES1, MXD1, NR4A2, PMAIP1, PPP1R15A, SERTAD1, SNAI1, TRAF6, UBE2B
Column: 1471-2407-10-595.nxml--Gene_symbol
Caption: specific we subjected the above described different cell lines (HT29 (colon), Chang Liver (liver), HT**1**  Microarray results with characteristics of 21 genes regulated by Taurolidine identified by Ingenuity pathway analysisEGR1ATF3FOSBFOSSNAI1GADD45BPMAIP1GADD45ANR4A2PPP1R15AERN1SERTAD1EMP1E2F3FADDUBE2BHES1TRAF6MXD1ADNPCDKN2B

Genes (410): ABCF1, ACSS2, ACTR5, ADNP, AFTPH, AGTR1, AHCTF1, ALKBH4, ANKRD12, ANKRD37, ANKRD40, ANKRD46, ARC, ARHGAP21, ARHGEF10L, ARID4B, ARMC8, ARRDC3, ASB13, ASXL1, ASXL2, ATF3, AURKA, AXIN1, B4GALT5, BAHD1, BCAR1, BCDIN3D, BCL2L11, BCOR, BICRAL, BLOC1S4, BRD1, BRD8, BRWD1, BTBD7, BTG1, BTG2, C12orf43, C2CD2, C2orf42, C6orf47, CAMK2N2, CANT1, CASP8AP2, CCDC12, CCNF, CDC42EP4, CDK13, CDKN2B, CDR2, CELF1, CEMIP2, CENPA, CEP350, CHAMP1, CHCHD7, CHD8, CITED2, CLK1, CLK2, COA1, COA7, COG8, CSNK1D, CSTF1, CSTF3, CTDSP1, CUL1, CXCL2, CXCR3, CYCS, DAB2IP, DBF4, DDX28, DICER1, DIDO1, DLX3, DNAAF2, DNAJB9, DNAJC14, DOLK, DYRK1A, E2F3, E2F6, EDRF1, EGR1, EHD1, EHMT1, EIF4A2, EIF4ENIF1, ELF2, EMP1, EPC1, EPC2, ERN1, ESCO1, EXOC8, FADD, FAM120AOS, FAM217B, FAM222B, FAM53C, FASTKD5, FBXO11, FBXO31, FBXO34, FBXO42, FOS, FOSB, FOXJ3, FOXK2, FOXO3, FZD7, GADD45A, GADD45B, GCLC, GEMIN4, GEMIN7, GFOD2, GGA3, GIGYF2, GNA13, GON4L, GPAM, GPAT4, GPATCH1, GPBP1, GRPEL1, GTF3C4, GZF1, H2AC18, H2AC21, H2AC25, H2AC7, H2AC8, H4C1, HARBI1, HASPIN, HES1, HEXIM1, HGS, HIC2, HILPDA, HIVEP1, HPS6, HSD17B1, HSPA1A, HSPA6, IDI1, IER2, IMP3, INO80, INTS5, IP6K1, IRF2BP2, KANSL1, KBTBD6, KCTD2, KCTD20, KDM2B, KEAP1, KIAA0232, KIF2A, KLF10, KLF3, LCE2D, LEMD3, LIMS3, LNPEP, LRRC14, LUC7L3, LUZP1, MALSU1, MAP1LC3B, MAP6D1, MCAT, MED26, MED7, MED9, METTL13, METTL18, MFHAS1, MIDEAS, MKLN1, MOAP1, MRM2, MRPL34, MRTFB, MSL1, MSL2, MT-ND2, MTF1, MTF2, MTHFSD, MTPAP, MTRFR, MXD1, MYLIP, NAIF1, NCOA6, NIF3L1, NPHP3, NR2F2, NR2F6, NR4A2, NRIP1, NUFIP2, OBI1, ORM1, ORM2, OXSM, PAGR1, PAPOLG, PARS2, PATZ1, PCDHGA7, PCF11, PDCD7, PHACTR4, PHAF1, PHC2, PHF13, PHF23, PIAS1, PIGM, PIKFYVE, PIPOX, PLAGL2, PLEKHM1, PMAIP1, PMM2, POLR3H, POM121, POU2F1, PPAN, PPP1R15A, PPP1R26, PPRC1, PRMT2IP, PROSER2, PUM1, PUM2, PUS1, PYM1, RAB40C, RBM15B, RBSN, RDH14, REV1, RFX7, RGMB, RIPK1, RLF, RNF111, RNF145, RNF169, RNF215, RNF220, RNF26, RNF4, RPP14, RPP38, RPUSD2, RRS1, RSRP1, RTL10, RYBP, SACK1D, SCAF4, SDCBP, SELENOK, SERTAD1, SETD1A, SETD2, SETDB1, SETX, SH3BP4, SIAH1, SLC25A12, SLC25A25, SLC25A44, SLC61A1, SLC71A1, SMAD7, SMG8, SNAI1, SNRNP35, SNX5, SOCS1, SPATA13, SPEN, SPSB1, SPSB2, SRCAP, SUOX, SURF6, SWSAP1, TADA1, TAF4, TAF5L, TARDBP, TBC1D14, TBC1D20, TBK1, TCF7L2, TENT4B, TFIP11, TGS1, THAP11, TICRR, TIGD5, TIMM29, TIPARP, TIRAP, TMCC1, TMEM11, TMEM117, TMEM177, TMEM186, TNFRSF1A, TOB1, TRAF6, TRIM13, TRMT44, TSC22D2, TSHZ1, TSKU, TTC4, TTI1, TTLL4, TUBB, TUSC1, TUSC2, TUT7, TXNDC11, UBE2B, UBE2G1, UBL4A, UBTD2, UBTF, URB2, URGCP, USP21, USP42, USPL1, UTP25, VCPIP1, VEZF1, WAC, WAPL, WBP1L, WDCP, WDR33, WDR37, WDR82, YTHDF1, YTHDF2, ZBTB24, ZBTB3, ZBTB34, ZBTB5, ZBTB9, ZC3H10, ZC3H4, ZCCHC14, ZCCHC2, ZFP1, ZFYVE26, ZHX3, ZMYND8, ZNF12, ZNF133, ZNF136, ZNF157, ZNF16, ZNF174, ZNF197, ZNF217, ZNF232, ZNF250, ZNF254, ZNF267, ZNF282, ZNF318, ZNF343, ZNF398, ZNF430, ZNF431, ZNF438, ZNF48, ZNF500, ZNF526, ZNF557, ZNF565, ZNF57, ZNF584, ZNF616, ZNF627, ZNF644, ZNF675, ZNF680, ZNF691, ZNF738, ZNF786, ZNF79, ZNF92, ZNFX1, ZSWIM1, ZSWIM3
Column: 1471-2407-10-595-S1.XLS-Fold_change___2_POV_zu_250_fil-Unnamed_2
Caption: specific we subjected the above described different cell lines (HT29 (colon), Chang Liver (liver), HT**1**  Additional file 1Probe sets that were significantly up- or down regulated in all five cell lines with a mean change ≥ 2 fold compared to control treatment  Click here for file

Paper: PMC2988031
